Paper: PMC11525198
Gene lists read by software from the paper's tables and supplementary files (Rummagene). Names were converted to human gene symbols, whatever the organism studied; row order is not kept.

Column: 41586_2024_7972_MOESM4_ESM.xlsx-Old_specific_enriched-Symbol
Genes (265): RAP2C, PNMA3, SMPD1, SLC20A2, SNRPB2, RMND5B, ODAD1, CYB5R5, ABHD17C, SPTSSA, INTS12, IER2, CCDC181, CEP85L, JAML, TMEM200B, RTF2, STAM, BICDL1, IGBP1, SPATA33, LRRC46, SAMD12, LENG8, NIBAN2, NDRG2, NPRL3, ALKBH6, LPCAT2, ATG2B, SHISA4, SIGLEC1, NCS1, SMIM8, TMEM164, SLK, ECM1, CEP120, KAZN, GARIN5A, TMEM192, BAIAP2L2, PDZD7, LAG3, CIBAR1, INIP, HDDC3, CPLANE2, SHC4, GPN2, CCDC40, PSMG1, IL13RA1, STX3, DTWD1, LOXL4, NECTIN1, GJC1, ZC4H2, KCNQ4, SHOC2, SPIC, SAP25, AURKA, FAM185A, CCDC14, FLYWCH1, PPM1N, MPP3, SYN1, SLAIN1, CRIP3, C12orf57, CNIH2, TMEM245, NAA35, BCL7C, SNX21, TTPAL, SRRD, MBNL1, CD72, OTUD3, IL22RA2, SLC1A3, CFAP263, SLC2A4, MINDY1, TMEM86A, SMCHD1, GOLM2, METTL18, TXNDC16, CCDC87, BMI1, PLEKHG4, EFHC2, PCED1B, METTL5, TBC1D32, IL18BP, SORL1, CDKN1A, B4GALT7, DYNLT2B, TIRAP, NXPH4, IQCH, SPR, FAM53C, SLAMF7, TCAF1, ARMCX5, SLC45A4, FYCO1, LURAP1, DENND1C, VWA3A, SUMO3, MB21D2, CCDC107, SLC35D2, PABIR2, SPTA1, MINDY4, C1QTNF5, EPHX3, TMCC2, BTNL9, TXNDC9, LRRC25, GLOD5, SLIT1, SLC30A10, TRIM44, CCDC25, S100PBP, SLC2A12, AGPAT4, BBS2, LARGE2, ICOSLG, ANKS6, C1QTNF3, FAM199X, SNRPE, SOX1, SSTR1, NPB, CAAP1, KRT79, TDRD12, FAM76A, RGS18, GALR2, ATXN1L, SULT2A1, CLPSL2, CRTC3, TRPM4, DIS3L2, TSPAN5, FAM222B, NRDE2, SACK1D, COG6, RASSF8, TTC23, PKD1L3, PDCL3, GSTCD, KNOP1, AEN, DCTPP1, SPN, TSPYL5, SPATA21, MCIDAS, PATL1, HECA, SPTLC2, SPATC1L, MCMBP, TRPV4, CBS, STRA8, OLFML2A, FHIP2A, SLC38A12, SLC71A2, USP6NL, IL17RA, MAMSTR, SALL3, SLAIN2, ARPP19, SLFN14, HYLS1, RAB3GAP1, VSTM4, TBC1D1, NFKBID, TTC7A, SLC16A10, RTTN, SWAP70, AK9, CDH15, WDR35, CAMSAP3, ECSCR, RGS5, THOC6, RASSF10, ANKRD37, SPOCK2, FAM168B, MKLN1, STK40, LYSMD4, FAM228B, TMEM154, DCDC2B, WDR47, THEM6, METTL27, TMEM87B, SAMSN1, TSLIG3C, TBXT, CCDC15, HID1, ANKS1A, ILDR2, SPP1, TDRP, MATN4, CABP1, BCAR3, SMIM1, SOX14, PCDHB1, FGF5, EDC3, ZFTRAF1, SYT2, MIGA2, HEATR6, SLC67A2, SLC41A2, INTU, SLIT2, EML6, SAXO4, KLHDC10, NBEAL2, EMC10, ANKLE2, IGSF1, GPBP1L1, TSGA13, NT5DC2, FNIP1, DSC2, RHD

Column: 41586_2024_7972_MOESM4_ESM.xlsx-Young_specific_enriched-Symbol
Genes (181): VSIG4, TMC5, TATDN2, STC2, RASIP1, ENOX1, SPOCK1, NDOR1, CFAP184, YPEL2, PROSER2, DCAF10, SOX7, FAM89A, RASSF3, SETD6, SMCR8, SPAG7, STAT2, TNPO2, TBC1D30, PARP9, IFT80, CFAP210, METTL22, MAGED2, DNAAF2, EXD1, EFHB, UFSP1, GCC2, BEX4, WDR27, ENSA, TMEM64, SPAM1, CCDC18, FAM114A1, LEAP2, JMJD8, TENT5A, SNTB2, CALHM5, SURF6, COL9A2, SLC26A7, NTF4, OARD1, CCNYL1, SLC9A5, GDPD4, CCDC169, CCDC106, INO80B, BBS9, MELTF, PCDHA2, SPATA2L, IFT46, SSB, SMIM13, DYNC2I2, TMEM43, CDON, ODAD4, NDFIP1, KMT2C, MUCL1, MON1B, SHF, COBL, METTL4, CEP44, UTP14C, STAT6, TTC12, NXN, OTOP2, MAPDA, SMTN, STXBP2, SLC43A1, RGP1, TMEM42, RASL10B, CDRT4, DYNC2I1, CLDN25, NUDCD2, ANAPC16, PWWP2A, ZCCHC24, SLC17A1, SPON1, R3HDM2, CHTF8, ENTREP3, ATXN7L1, SYDE2, MIP, APIP, PROB1, SINHCAF, PSPN, DISP2, CEP20, MIA2, BAHCC1, ZYG11B, DCAF17, TEX22, FAM227A, PCDHB2, ANO7, FOXI3, RBBP8NL, DRC9, STAG2, FAM117A, CTNNBL1, SDC4, CCDC126, MORN3, MSS51, GEM, SH3BP2, HAPLN2, SNCA, SAXO2, ZNRF4, GRIP2, CHSY1, LEPR, CHMP4C, AKIP1, CCDC28A, FAM178B, PALM3, GXYLT1, TRAPPC13, SH2D6, SH3BP5L, CREBBP, FSD1L, ARMCX2, HAUS4, CLDN15, NEURL3, CR2, HEXD, SYCE1L, SLC4A3, ZCCHC18, STN1, MZB1, RALGPS2, TYW2, MINDY3, STRN4, HCFC1R1, ATXN7L3, ETAA1, SGF29, ANKRD9, KLHDC8B, NACC2, PCNX3, PLEKHG5, KLRG2, WHRN, TOB2, FAM114A2, TIMP4, LYSMD2, FRA10AC1, NPL, ARMC12, CBY1, TTC21B, KCNAB2, CCDC138

Column: 41586_2024_7972_MOESM4_ESM.xlsx-Union_enriched-Symbol
Genes (117): PHF20L1, PTH2R, KCNAB3, SLC6A2, ADI1, YAE1, PLK4, TMEM218, B3GALNT2, PABIR1, WDR73, STRA6, PLEKHM3, AP5B1, SMAD4, SLC68A1, SDC1, JRK, SLC23A3, YPEL4, CSRP2, SLC4A1, CD69, BSDC1, THYN1, MOCS3, MAGEB1, CDKN2A, SNAI1, LRG1, TJP3, FAM170B, LRRC71, SPA17, MOCS2, ODF2L, MUC5B, SORT1, ZBED6, SPATA17, TMEM52, CSNK2A2IP, SPRR3, SECISBP2L, SRF, DCAF15, LYRM9, CUTC, SNX14, ARHGAP18, SFI1, TBC1D2, FAM222A, GTSF1, RALGAPB, RFTN1, SNAP47, TMEM253, SLC7A7, BSPRY, KCP, CXCL17, SKAP2, SERPINI1, CYB5D1, STAC, SLC26A2, SYNGR3, MAGEB2, LINS1, NAA40, TP53, DMTN, PXDC1, ITM2C, CBLN3, SNCAIP, SIKE1, NUDT18, HDGFL3, NPFF, DPCD, SLC75A1, LRIG1, FAM227B, ST7L, LZIC, LRRC61, NIPA1, B4GALNT4, SLC22A2, AMBRA1, FAM89B, KDM5C, LCP2, PCDHB3, PODXL2, SLC43A3, ISOC1, AMOTL1, C1QTNF4, SPATA24, ARMC2, COMMD2, SYCE2, SNN, SP3, SPG11, WWC2, TAMALIN, COL6A1, NSMAF, SP100, STAP2, COPS9, CCDC120, SAMD1

Column: 41586_2024_7972_MOESM4_ESM.xlsx-Old_specific_depleted-Symbol
Genes (367): SH2B3, SH2B2, XIRP1, CLGN, UPB1, EFEMP2, TREX2, TRPC6, NLRP10, SBNO2, LGALS3BP, CCK, ATP6V1G2, JMY, NBL1, PLP1, MOB1B, BCL2, NCOA1, CTBP1, FUT1, TIMM17B, ATRNL1, GOLGA5, DHCR24, ING5, IFNAR1, TPST1, KLK10, HPSE, THRA, GRIN2A, GPT, OMG, TNNI2, RASSF4, ADAMTSL5, NUP62, G0S2, CEP135, MNT, PAPSS2, ELOB, NR1H3, TFCP2, GATA6, TSPYL1, TPST2, HNF1B, CD44, THBD, TYROBP, VIM, HRAS, PTHLH, RHPN2, DAB2, PHLPP1, NOS1, ADAMTS12, GNB5, SAC3D1, TBXA2R, NCOA2, APLF, ADAM12, WASF3, HOXC11, TFEB, CHST5, TIMP3, VCL, FGF23, HDAC5, ATP13A1, TLX2, NMBR, EXT1, RASGRF1, FSTL3, FAM110B, OVCA2, MYO18B, DKK1, PTPN21, TPM2, LPAR1, CHST7, PPCS, PSMD11, JUND, MAGEE1, MAFF, CIC, TEX2, GAMT, NFKBIB, LYPD2, POU4F1, GSTM5, TRIP6, SMO, TENM4, GBGT1, CACNA1F, ADCY1, CD109, HAPLN1, MPI, SPINK7, REPS2, PHC2, MPL, FBXO24, CD27, TLE3, TPM1, ZMYM3, LPO, NFATC1, LOX, MTUS2, ENO2, TNR, FMOD, COL5A3, KCNIP1, LAMC3, TUBB2A, LYZL1, NTHL1, TNFRSF18, GABARAPL2, CEP72, GUCY1A2, BRIP1, HCST, MMP9, ADAMTS5, RELA, RAD9B, TLE2, IDO1, ARHGAP11A, FHL1, LAMA2, GFOD1, VIPR1, ACTG1, PDGFRL, AOC3, E2F1, USP7, OSR1, SGMS2, MRM2, TCF7L2, RIMS2, ARID1A, HS6ST3, PRR5, SESN3, TNF, DES, CCN5, SYCE1, CHAT, SMARCA5, TCN2, PML, LMO2, MCC, DLL1, RAB38, TEAD1, LNX2, APBB2, TEC, PARP4, IL17D, KPNA6, QKI, GMPR2, GATA4, BID, TMSB10, ALDH2, SPIDR, PRMT3, CD180, CD28, ABHD17A, DEF6, APTX, MST1, MMP14, IGF2BP1, WNT3, DNMT3B, ADAM19, RALBP1, WNT16, NOTCH2, PPP1R36, TLR9, PIGS, SRPX, ZFPM2, CIDEB, CTBP2, PAPPA2, MFN2, GIGYF1, RPLP0, BOLA2, DUSP1, EDDM3B, FZD7, HSD17B2, CCNA1, TESK1, FBN2, B3GNT6, INSL5, DNAH8, HSPA1A, PYGB, LAMA3, TUSC3, TRPV2, GGT5, CD40, CHCHD5, LZTS2, WNT7B, ADCY2, REG4, TRAF6, NR2F6, ALS2, CHST13, CEBPA, CTNNA2, ADCY6, NMRK2, TMED8, NOS2, TGFA, GLCCI1, PDE1A, CLIC5, NODAL, TRAF5, NAT2, IGF1, CARD9, CADM4, GREM1, BBC3, KLHDC8A, LTBP1, GANAB, TBX1, HACD4, GAST, CDK5RAP2, MAN2B2, KL, ASL, MIOX, ADAM22, FOSL1, CACYBP, CUZD1, PDAP1, HSD3B2, MMP15, RAC3, E2F4, IGFBP6, HIP1, NPY, GSTM1, FLNB, FOXG1, GRK1, INF2, LYL1, FAIM2, FLNA, PDE4DIP, FICD, PLD2, HIC1, L3HYPDH, KATNA1, COMT, IL18, ABCD4, TAPBP, TAL1, LASP1, FAM25C, UNG, PTGES, DCT, AJUBA, MDH1, IER3, ALKBH2, XRCC4, EPAS1, PLCG2, TNFSF13, NMRK1, PHF1, TBL1X, PXN, KCTD11, LCE3A, CCP110, RANGAP1, KLK1, PPARGC1A, FADD, XK, SRY, B3GNT3, MYD88, TRABD, TLE4, SPRY2, AQP1, IFT43, WAS, MKI67, POLM, RPL18A, VAMP3, ADM2, NOTCH4, COMMD4, TNFSF11, IGLL1, CARD14, PDCD10, KDM4B, PACSIN1, TPH1, CCNG1, A2M, BCL10, ABCB10, MFNG, GDF15, HUS1B, POLL, ENGASE, CD70, GLO1, TAP1, PLCXD1, CDH2, MAFB, VEGFC, N4BP2, IL1B

Column: 41586_2024_7972_MOESM4_ESM.xlsx-Young_specific_depleted-Symbol
Genes (292): PSMD12, MBP, BCL9, MRPS21, ATRX, MDM2, BRCC3, MYC, BCAS2, ADH7, GML, RPA2, SFPQ, BCLAF1, PSENEN, H2AC11, UXT, HSPA8, THTPA, COL19A1, TMED4, PCGF5, ANAPC4, POLA2, ATG10, SMOC1, CD2AP, CDC26, CDC73, RPL27, RIF1, BEX2, FBXW2, RPL38, SNRPD2, HADHB, PSMC3, TCOF1, RBM39, RPS4X, USP1, TERF1, SAP30BP, NUDT21, CD19, ALG1, RPL31, RPL30, HMGB1, MRPL4, IPO11, GALNTL5, MRPS24, RPS23, TSSK1B, TCF3, B3GALT4, CEP250, NUP153, NCAPD2, SLC6A6, POFUT4, IMP3, PRDX2, KIF20B, HUWE1, TNNI3, ACTR10, KIF23, DPYD, CDC27, GFRA1, HDAC7, NCAPD3, MRPL27, EP400, POLR3H, HDAC2, MRPL36, FREM1, RPL21, UBA3, IPO4, ATXN10, CLTC, H3-3B, WDR33, RHOU, UNC119, HTATSF1, TYMS, SESN1, PDE1C, MRPS11, TNFAIP6, TACR1, TFE3, SMURF1, ESCO1, GPR68, PDSS2, H3C2, AFDN, PSCA, TFB2M, MRPL57, ANAPC11, TFF1, TUBA1B, IGFBP5, FEV, FZD10, HDAC4, TSPEAR, POLD2, TUBA1C, RPS29, ANG, SGPP2, CASP8, RRM2B, DPH1, CYCS, HAUS2, BNIP1, PGLYRP2, TXNIP, SF3B5, CFDP1, DYNC1H1, PSMA1, MORF4L1, LIF, NCAM1, MRE11, KNSTRN, IREB2, KIF11, SLU7, HEATR1, IGF2R, SMC5, RPL13, USP4, NOL9, EIF5B, FCF1, NCAPH, RAN, TMPRSS11A, AFF3, PRCC, MRPS25, FARSB, UQCR11, PSMC1, SMC4, DERA, TOP2A, FHIT, LGALS1, POGK, NISCH, RPL12, RAD51, ATP6V1E1, TFPI, RPL32, TES, RPS6, XPO4, NSD3, MCPH1, LY6H, GTPBP4, EIF4A3, FHL2, COL4A1, MAX, AATF, PTMA, CNTN5, GCNT1, ELF1, PFDN1, PAX5, F8, NRG2, ARRB1, FXYD1, CEP76, MTUS1, TAF11, GRIA4, EWSR1, EEF1A2, SDHD, PRKRA, TNFRSF10B, RPL36, PPP1R13B, H3-3A, AQR, ALG13, DPPA3, DIS3, RAD1, DNM2, PLEKHS1, HSD17B12, AGR2, GRM3, H2BC9, PPAN, ALCAM, FCGBP, ABCC3, ITGB2, RBL1, MRPS16, RPS11, MAPRE1, ASPSCR1, CTCF, RUVBL1, FOXC1, RGCC, ECM2, MAB21L1, PSMA3, RICTOR, GMNN, DLG1, HDAC8, PAPSS1, TUBGCP3, EDA2R, VBP1, UPF1, CLP1, GINS2, RAD54L, EEF1AKMT2, AFF4, SNRPG, VWA5A, RSRC2, CSMD3, SETD1A, TRIM28, DNAJC15, SEMA3D, RNASE1, POLR3K, FKBP1A, RBM15, KAT8, MOB3B, BORA, POLR2B, PLRG1, COMMD5, KNG1, CDC37, RAC1, PLXNB3, RCHY1, DEFA3, E2F3, DUSP26, POLD3, PLG, RAD18, CYP24A1, PSMD1, TSC1, TUBAL3, RPTOR, MTG1, PRIM2, TET1, MRPS15, HGF, DDX20, CENPN, IRS1, SGO1, TNFSF8, ADA, ADAMTSL3, CCNH, ARL5A

Column: 41586_2024_7972_MOESM4_ESM.xlsx-Union_depleted-Symbol
Genes (408): ATP5F1D, RPS13, PHB1, NPAT, SLC35A2, DFFB, ALOX12, BANP, CRIPTO, ABCB8, ESR1, USH1C, PAM16, PIN1, TARBP2, CENPF, TAF1C, AMD1, GMPS, GPX4, TPPP2, RGS4, NSL1, ANGEL1, CSRNP1, ASNS, USF1, MYCL, RBM15, DPAGT1, THPO, UPK2, ERCC3, PSD3, CDC23, COQ6, ANAPC2, TEAD3, CEP78, CDC37L1, BABAM2, E2F2, DCTN2, NOD2, SETD7, RECQL4, MLX, VRK1, GPS1, KIF15, TAF2, ERG, SNW1, LDHB, ANPEP, BUD23, JKAMP, VARS1, SDAD1, EEF1A1, IL4, PIK3R6, TK1, GNG7, TYMP, NR4A3, STAG3, PRUNE2, TRPM3, ADSS2, BUB3, POLR2I, UBE2I, MITF, CDR2, H2AX, TCEA3, USH2A, GSTM2, PRSS2, RAD9A, MCAT, RCC1, MDC1, TRAF1, DNAJB6, VHL, SASS6, TGFBR3, WDR70, TPR, HSPA2, COX19, PSMC4, RTEL1, ADGRL3, CCNB1, DNM1, DTX3L, PSMD14, VDAC2, MEPCE, ACO2, PIGQ, NDUFA13, GAS7, TPD52L2, TNC, CEP128, CDIP1, MMS19, BAX, NCAPH2, ZBED4, MRPS12, ACSBG1, RUNX2, UBE2N, INMT, NDUFB8, RPLP1, CHST1, ALAD, PCID2, XCR1, NR0B1, TAF7, FAM110C, WTAP, NUP54, NEU3, PSMB5, GADD45GIP1, TUBB4A, PCSK6, TNNT1, PGAM1, WDR1, YWHAQ, RTL6, VPREB1, ADM, POLR3B, THRSP, RB1CC1, NEU2, ARHGEF25, FOSB, POLD1, CDC123, RPS20, DTYMK, PSMD4, JAG2, ACSL6, SAFB, ELOVL2, ASCC3, CDC6, DCAF4, FN1, PRMT8, TIE1, YLPM1, VDR, KATNB1, ADCY4, GADD45B, TAF9, BAD, NUDCD3, RNF20, ADCY8, GLI3, PACSIN2, GNG3, TXLNG, RTN4, HAUS1, SS18L1, GFAP, PSMB6, MTBP, UBA1, PSMC5, NDUFB2, IK, COX4I1, SBDS, TAF1B, GSPT1, MAD2L2, PRRC2A, TPI1, SFN, NCAPG2, CORO6, MYO16, POLRMT, PSMD13, ARAP1, SAE1, SGSM3, ZBTB17, DAZAP2, SPC24, SS18, CCND1, VIPR2, CIITA, RTN4R, CHAF1B, GTF2H3, IFNB1, CDH11, MTHFD1, LFNG, GADD45G, MAP9, POLR2H, ALYREF, LAMA5, POLE2, CDC20, TECTA, ASTN1, RHOG, GSTZ1, VPS72, TRHR, PAX3, PPP1R16A, XAB2, INSRR, PELO, MCM2, RFC5, ESR2, UNCX, PTRH2, RPA3, TAF1A, LY86, CDC45, ACTB, LOXL2, TEP1, GRB2, NDUFA3, LPP, INHBE, TUBGCP2, IER5L, DNAJA2, HAGHL, CORO1C, FDPS, TNFSF9, DYNLL1, GHRH, JPH3, C2CD4B, LZTS1, CCNE2, IRS2, SDHC, TOPBP1, UFD1, ELL, TMPRSS2, TGFB3, ICAM5, EIF2S1, BRAT1, TBCA, VEGFB, LDHA, MYH9, TREX1, RHOF, HUS1, TNFRSF8, FEN1, FANCL, ATOH7, BIRC3, XRCC1, WNT7A, CHST14, U2AF2, FANCF, HMOX1, TENT4B, DCTN4, APP, TUBA1A, LUZP4, POLR3F, NOTCH1, MRPL41, PTN, TFF3, PARP3, PPM1J, POLR2E, ZFYVE19, ATP6V0A1, TMF1, TDP2, FRS2, AMH, RPA1, SMAD7, SF3B2, ANAPC10, UQCRC1, RPL37A, PSMD2, PSMD8, RPS15A, GNL1, UQCRQ, SFRP5, UBR5, TUBG1, TBP, PRIM1, TGFB1, MSI2, RHOC, PXDN, CCND2, RHO, POLR2F, COX7C, TUBB3, ENO1, NFKBIA, RAD21, GRHPR, NOXRED1, NKX2-1, COASY, UROD, UBB, ADCY9, HOXA11, ATP8A2, OAZ1, TOP3A, INHBB, IMPA2, CST7, PSMC2, BNIP3L, GCLC, FBXL18, IGFBP2, DCTN3, PRC1, SCAP, FANCA, ZFAND3, CAV1, RPS3, PSMD7, PSMB1, ARIH1, GALT, GNRH1, UROS, CCNI, PARP1, LRPPRC, DDX54, CCPG1, FLCN, BANF1, VEZF1, RHOA, DAP3, TIMELESS, RAE1, REV3L, SMAD3, PCNP, PPP1R35, PDE4A, LIMS1, FBXO5, PCNX4, TXNL4B, CYP19A1, PARD3, IER3IP1, POLB, PLAGL2, SDHB, NSD1, RELB, WEE1, UBE2G2, CD79A, IMPDH2, CRNKL1, PALM2AKAP2, DUSP4, EGF

Column: 41586_2024_7972_MOESM4_ESM.xlsx-Screens1_2_Old_enriched-Symbol
Genes (161): RASSF8, EML6, DIS3L2, AURKA, SDC1, CABP1, AGPAT4, HECA, SMPD1, LRRC25, MPP3, SMIM1, SAP25, TMEM52, MB21D2, SNRPB2, STX3, THEM6, TRPV4, IL13RA1, TMEM192, TMEM218, CCDC40, SLC30A10, ARMC2, PDCL3, ZC4H2, SLC45A4, NFKBID, AP5B1, CDKN1A, SWAP70, ANKLE2, CLPSL2, SLC1A3, BBS2, SLC2A4, GSTCD, CSRP2, TRPM4, SLC2A12, SLAIN1, SPN, ZFTRAF1, MINDY1, SPATA33, STAC, C12orf57, CAAP1, NRDE2, JRK, FLYWCH1, OTUD3, MCIDAS, WDR73, SKAP2, SPATA21, TMEM86A, GPN2, IGSF1, IGBP1, SULT2A1, S100PBP, LYSMD4, TIRAP, INTU, C1QTNF3, FAM53C, RTTN, SOX1, IER2, CD69, PXDC1, SPOCK2, SOX14, CRTC3, ATXN1L, TSPAN5, SPP1, CEP120, CCDC25, YAE1, LRRC46, ALKBH6, NECTIN1, TMEM87B, SP100, SLC20A2, TCAF1, TBC1D1, GOLM2, LURAP1, SYN1, MOCS2, ABHD17C, LENG8, STAM, RMND5B, EPHX3, SLAIN2, PSMG1, AEN, CCDC15, NPB, PPM1N, NXPH4, EFHC2, TBXT, BCAR3, SYT2, TTC23, EDC3, KLHDC10, RAP2C, SALL3, CDH15, C1QTNF5, CBS, HDDC3, HEATR6, TMEM200B, RAB3GAP1, DYNLT2B, PATL1, DSC2, RGS5, MBNL1, METTL27, JAML, SLC16A10, TMEM164, NAA35, PCED1B, NCS1, SLC71A2, PLK4, ECSCR, TTC7A, SLIT2, SLC38A12, KCNQ4, MKLN1, ODAD1, CCDC181, FAM76A, CYB5D1, TRIM44, NIBAN2, SFI1, COPS9, SAXO4, PDZD7, CIBAR1, NBEAL2, CFAP263, TTPAL, B3GALNT2, SPR, SORL1, FAM168B, TMEM253

Column: 41586_2024_7972_MOESM4_ESM.xlsx-Depleted_Day_14-Symbol
Genes (824): IER5L, NOD2, EIF4A3, TACR1, ZBTB17, PML, RPS11, SMC5, USH2A, PFDN1, BIRC3, GIGYF1, TNF, KNG1, ADAM12, TCOF1, UBB, BCL2, ALKBH2, U2AF2, ATOH7, WAS, GRHPR, CD28, POLR2F, GALT, SCAP, TRPV2, CDC37, LZTS2, LRPPRC, B3GNT6, TRPM3, IMPA2, INMT, TNC, VWA5A, PLRG1, CIITA, CDH2, AMD1, ADCY9, VRK1, ABHD17A, TFCP2, UFD1, CDC26, RPL36, MAB21L1, ARAP1, RHOC, ABCB8, PPCS, CCND2, SETD1A, UBE2I, ALOX12, GNRH1, MMS19, ABCB10, MAD2L2, DDX20, NSD1, PGAM1, ALG13, PCID2, XPO4, PLCG2, RUNX2, DEF6, LAMA5, TBCA, UBE2N, TESK1, MRPS12, IPO11, ACSL6, MMP14, TOP3A, MNT, WDR1, MSI2, CCK, JUND, SAP30BP, TSC1, CHCHD5, TEAD1, PRR5, HMGB1, NOTCH2, ADM, GADD45GIP1, COX19, MAX, RPA1, TAF7, THBD, POLRMT, ADM2, VARS1, TUBB3, ALYREF, FANCA, TLE4, RB1CC1, SMAD7, INSL5, SMURF1, CRNKL1, CEP128, SDHD, PRCC, SH2B2, NEU3, DUSP1, HDAC2, DNM2, GRB2, PACSIN2, TEC, AJUBA, POLD1, ASTN1, HUS1, PSMC2, BANF1, KLK1, TCF3, HAPLN1, WTAP, HACD4, IGF2R, RPL13, SNRPD2, E2F1, RAC3, DYNLL1, IER3IP1, PRKRA, TAF11, SPC24, UXT, SMARCA5, MRPS21, VEGFC, MTHFD1, SFN, ALG1, PSMA1, GADD45G, HRAS, RGS4, CCN5, CACYBP, MRPL4, ADCY8, BORA, TUBGCP2, TDP2, PSMB1, GFAP, BUB3, L3HYPDH, WNT7A, NFKBIA, TNR, SPRY2, CDC37L1, GPS1, TXLNG, VIPR2, PPP1R35, GFOD1, FICD, TCEA3, CCND1, CST7, UQCRC1, INHBE, XK, FSTL3, NCAM1, MTUS1, PTGES, TENT4B, IER3, KDM4B, FZD10, UQCRQ, TFE3, NDUFB2, VDAC2, TXNIP, AQP1, TNFSF8, ATP6V1G2, USF1, DNM1, IGLL1, BRAT1, ESCO1, ASNS, MCAT, PARD3, TGFBR3, SMAD3, FREM1, SMC4, ACTB, UPF1, CCPG1, CHST5, TFEB, PRC1, TPST2, WEE1, MRPL41, ALAD, NFKBIB, MYO18B, RHO, PSMD1, MPL, HUS1B, PSMC1, OMG, ADCY2, TBX1, GTF2H3, POLR3B, CD44, LPAR1, GATA6, H3C2, HDAC5, COQ6, HEATR1, PDE4A, PSD3, CHAF1B, SBDS, SDHC, FMOD, GLI3, EDDM3B, CHST14, CDC23, TIMELESS, TAF9, PIGS, PSMD4, USP4, TFF3, MDM2, BRIP1, RHOA, ICAM5, GAMT, CHST1, LPP, MIOX, PIN1, POLD3, SETD7, NDUFA13, BAX, NUP62, FBN2, PELO, TRAF1, MDH1, AOC3, ADAMTS12, CDC45, OVCA2, KIF23, LIMS1, BID, PLP1, ATXN10, SNW1, MRPL57, UPB1, TEX2, DEFA3, RPL32, FEN1, NDUFB8, MORF4L1, HOXA11, N4BP2, LIF, DCTN4, FEV, RSRC2, RICTOR, TAL1, UROD, GPX4, RELB, CADM4, TPM2, POLB, CCNH, LUZP4, LDHA, ARHGAP11A, SH2B3, DYNC1H1, PCNP, RAD54L, MOB3B, HS6ST3, CEBPA, GMPS, PLG, ARID1A, USP1, EEF1A1, IMP3, DAZAP2, ANPEP, NBL1, SS18L1, MRPS25, CDR2, LGALS1, TLE2, B3GNT3, DERA, RPL31, KAT8, TES, FRS2, ACTG1, TRPC6, TAF1B, PARP1, GNG7, CHST13, FARSB, DDX54, COMMD4, HSD17B2, RHOG, ANAPC11, EWSR1, KLK10, SGO1, TREX1, RPTOR, UNCX, UPK2, GRIN2A, ANAPC10, TIMP3, MFN2, RCC1, TYROBP, TRABD, CDH11, PCSK6, KIF11, PRMT3, RAD1, MRPL36, KLHDC8A, ADCY6, CD27, RAD9A, NCAPG2, DNAH8, CORO1C, NSL1, RAE1, CSRNP1, CAV1, DAB2, PTN, RPLP1, VBP1, FHL2, PLAGL2, OAZ1, CIC, FLNB, DNAJA2, CHAT, NEU2, CYCS, CEP135, POLR2I, PRUNE2, VEGFB, DPAGT1, VAMP3, CTNNA2, HCST, ENGASE, HTATSF1, GSTZ1, SEMA3D, TBL1X, RRM2B, DCTN2, TAF2, SAFB, TRIP6, NDUFA3, ERCC3, RPS20, GINS2, TNNT1, YLPM1, TNFRSF8, BCL10, TRAF5, LYZL1, SESN3, FCGBP, DKK1, CD19, CLTC, RBM39, ACSBG1, MYCL, ATP5F1D, INHBB, SGSM3, VCL, USH1C, FAIM2, FOSB, DNAJB6, PAX3, CCNB1, CCNA1, COMT, CDC123, PHLPP1, RPL37A, PRRC2A, CCNI, MRE11, EIF5B, THRSP, INSRR, ATP8A2, WNT16, TGFA, STAG3, ZBED4, VIPR1, HSD17B12, NKX2-1, ADGRL3, NOS2, GADD45B, CFDP1, CDC6, HDAC8, ELL, PRSS2, MMP9, POLR2E, CD79A, FOSL1, FLCN, BOLA2, TGFB1, PSMC4, ADAMTSL5, PSMD13, G0S2, PDE4DIP, INF2, TRAF6, BUD23, PSMD14, ATP6V0A1, ENO2, TMPRSS2, PSMD7, ADCY1, TUBB2A, H2BC9, RTN4, KPNA6, RECQL4, PIGQ, MTBP, TUBG1, IRS2, NOS1, FBXO24, GNG3, XRCC1, CORO6, SAE1, VPS72, KL, ADAM19, GANAB, PPM1J, SS18, BANP, FANCF, GSTM2, SF3B2, VPREB1, EFEMP2, DUSP4, PSMD8, MEPCE, ATP6V1E1, PALM2AKAP2, ACO2, TERF1, BCL9, POLM, PHF1, POLR2B, MAN2B2, MDC1, LAMC3, ARIH1, TNFRSF18, GTPBP4, MCPH1, UBR5, CD70, WDR70, NCAPH, LY6H, FN1, CCNE2, DCTN3, RPS15A, RAD51, RPL38, FBXO5, COX4I1, NR0B1, CDIP1, THRA, THPO, PDCD10, COASY, BABAM2, PSCA, ASL, RAD21, LAMA3, XAB2, PHC2, ATG10, C2CD4B, JKAMP, TYMS, IGFBP5, PPAN, ADAMTSL3, EIF2S1, ERG, NR1H3, MRPS11, SPINK7, NPAT, FBXL18, RTN4R, CARD14, TPST1, HIP1, PYGB, MTUS2, PPP1R16A, PGLYRP2, IL4, NMBR, TCF7L2, ADAMTS5, ANGEL1, REG4, SDAD1, RALBP1, NUDCD3, CRIPTO, DAP3, PSMD2, NCAPD3, E2F4, TIE1, NCOA2, AMH, RPS29, TUBGCP3, APBB2, TAF1A, NUP54, CHST7, VHL, FGF23, RNF20, SNRPG, ADSS2, POLL, BCAS2, UNC119, DPH1, FHL1, ITGB2, DIS3, TREX2, KNSTRN, TPR, DUSP26, TAF1C, CARD9, KCNIP1, EP400, HSPA1A, RASSF4, HDAC7, MRPL27, NAT2, PSMB6, WDR33, PRIM1, RHOF, HAGHL, MLX, APTX, EGF, UQCR11, NOTCH1, POLD2, SLC35A2, MMP15, EEF1AKMT2, MPI, LY86, PLCXD1, NOTCH4, AQR, SF3B5, NMRK2, MAP9, TUBA1A, E2F2, NFATC1, IGF2BP1, CLP1, MRPS16, SBNO2, IMPDH2, SFPQ, GNL1, POU4F1, PSMC3, DTX3L, MST1, DES, ENO1, RTEL1, PTMA, PHB1, ADAM22, PAM16, RFC5, VIM, RAD18, REPS2, RBM15, ASCC3, PLEKHS1, TUBB4A, TYMP, BNIP3L, ZFAND3, HAUS1, LASP1, YWHAQ, GCLC, TRIM28, CTCF, SRPX, MRPS24, LOXL2, REV3L, GATA4, NLRP10, PAX5, SAC3D1, POLA2, RHPN2, VEZF1, LGALS3BP, NR4A3, EPAS1, TPH1, TNFSF11, TEAD3, TBP, SRY, ANAPC4, NOL9, JAG2, ABCD4, KIF15, ANAPC2, H3-3A, PSMA3, POLR2H, NTHL1, COX7C, FLNA, TNNI2, SGMS2, GHRH, UROS, LFNG, FCF1, FKBP1A, H2AX, IGFBP2, PRMT8, DCAF4, TOPBP1, LNX2, GAS7, TAP1, MYH9, NUP153, CDC73, CEP250, GSPT1, ESR2, TOP2A, LYL1, CIDEB, POLE2, POLR3K, DFFB, MITF, POLR3H, RTL6, H2AC11, TNFSF9, PPP1R36, TARBP2, CEP72, PDAP1, FADD, CEP78, PSENEN, SDHB, VDR, NCOA1, JPH3, NR2F6, TUBA1C, FOXG1, RPA3, CDK5RAP2, MCM2, TPI1, PXDN, AATF, SMO, KATNB1, WNT7B, TXNL4B, SMOC1, CENPN, IGFBP6, TFB2M, RPS3, HSPA2, GPT, THTPA, B3GALT4, LZTS1, PSMB5, PAPPA2, RELA, DTYMK, FZD7, HIC1, DCT, GGT5, IFT43, NODAL, LTBP1, H3-3B, PSMC5, POLR3F, MBP, TLR9, LDHB, TNFSF13, FAM110B, RAN, CTBP1, SFRP5, PRIM2, RPS4X, IK, UBA3, NCAPH2, GAST, TMF1, TGFB3, MAFF, FDPS, RPS23, CDC20, APP, TK1, PCNX4, LPO, PSMD12, DHCR24, UBA1

Column: 41586_2024_7972_MOESM5_ESM.xlsx-Old_enriched-Genes_1
Genes (69): CDKN1A, TRPM4, MBNL1, CAMSAP3, SPOCK2, SORL1, ALKBH6, OTUD3, TIRAP, IL18BP, SHOC2, NAA35, SLC35D2, METTL15, ECM1, SNRPB2, ABHD17C, B4GALT7, CRTC3, PKD1L3, FGF5, SLC20A2, SACK1D, CBS, DCTPP1, SAMSN1, IER2, TBXT, RMND5B, LPCAT2, IL17RA, PATL1, NT5DC2, AEN, MPP3, SOX1, BBS2, DSC2, TRPV4, SLC2A12, ARPP19, KCNQ4, SMCHD1, SLFN14, SHC4, DIS3L2, SMPD1, RAP2C, AURKA, SLC1A3, GALR2, RHD, SNX21, CABP1, SLIT2, SLC41A2, CYB5R5, SSTR1, EDC3, SPN, WTIP, FNIP1, SYT2, LOXL4, SLC30A10, LAG3, SALL3, SULT2A1, PSMG1

Column: 41586_2024_7972_MOESM5_ESM.xlsx-Young_enriched-Genes_2
Genes (45): SLPI, ANGEL2, COBL, CCDC126, SLC26A7, STRN4, SSB, PLEKHG5, SLC43A1, SPOCK1, SNCA, ETAA1, STAT6, NDOR1, CCNYL1, ANO7, TNPO2, HAPLN2, STC2, PARP9, UFSP1, SLC9A5, HEXD, APIP, FCER1G, SETD6, GDPD1, SLC17A1, LEPR, NACC2, SH3BP2, KMT2C, STXBP2, KCNAB2, CR2, SMCR8, CREBBP, METTL4, GEM, GXYLT1, SLC4A3, MIP, BAHCC1, TOB2, MIA2

Column: 41586_2024_7972_MOESM5_ESM.xlsx-Union_enriched-Genes
Genes (68): AK9, PSPN, NAA40, WDR73, KCNAB3, SRF, SPR, SYCE2, SLC26A2, NCS1, NSMAF, PCDHB3, MUC5B, SNCAIP, WWC2, STRA6, SYNGR3, RFTN1, PODXL2, NPFF, SLC6A2, AMOTL1, CDKN2A, SNX14, NUDT18, SNAI1, SLC4A1, CUTC, STAP2, CNIH2, SP3, COL6A1, JRK, SECISBP2L, ADI1, SPA17, PALM3, AMBRA1, ITM2C, YAE1, STAC, ARHGAP18, C1QTNF4, SP100, SLC22A2, SORT1, SDC1, PLK4, LCP2, TBC1D2, CCDC120, DCAF15, TIMP4, KDM5C, MOCS3, LRG1, B3GALNT2, SPG11, SNAP47, FAM89B, FAM170B, DMTN, SLAMF7, SLC7A7, SMAD4, SPRR3, SERPINI1, NIPA1

Column: 41586_2024_7972_MOESM5_ESM.xlsx-Union_enriched-Genes_1
Genes (22): DCAF15, SDC1, ISOC1, RFTN1, CSRP2, AMBRA1, SNAP47, SMAD4, SLC4A1, SYCE2, SNX14, CNIH2, SP100, SNAI1, LRG1, DMTN, SERPINI1, SNCAIP, SLC75A1, WDR73, SORT1, COL6A1

Column: 41586_2024_7972_MOESM5_ESM.xlsx-Union_enriched-Genes_2
Genes (40): ADI1, SNX14, SORT1, CDKN2A, SLC26A2, SECISBP2L, PTH2R, SERPINI1, SLC7A7, PLK4, DMTN, FAM89B, TIMP4, SIKE1, SNAP47, SLC4A1, NIPA1, AMBRA1, TBC1D2, SPR, SMAD4, SNAI1, SP100, KDM5C, KCNAB3, NPFF, AK9, SRF, ITM2C, COL6A1, NCS1, B3GALNT2, CUTC, NAA40, NUDT18, RALGAPB, SKAP2, MOCS3, SLC22A2, RFTN1

Column: 41586_2024_7972_MOESM6_ESM.xlsx-In_vivo_screen_Figure_2-Unnamed_1
Genes (42): SPP1, FAM53C, SORL1, SNRPB2, C1QTNF5, SLC2A4, RPL32, LRMDA, CDKN1A, CHCHD5, GRB7, RPLP1, CCDC15, BMPR2, B3GALNT2, ID4, SLIT2, EDC3, NPB, HES1, ECSCR, MIF, OLIG2, DIS3L2, BMPR1A, EIF4E, IGF1R, DEFA3, PAPPA2, CNOT3, SLC45A4, SOX2, RASSF8, GFAP, SOCS1, RBPMS, MBNL1, SLC2A12, PXDC1, ASCL1, RBM4, IER2

Column: 41586_2024_7972_MOESM6_ESM.xlsx-In_vivo_screen_Figure_2-Top10_Sc2; 41586_2024_7972_MOESM6_ESM.xlsx-In_vivo_screen_Figure_2-Top10_Sc3; 41586_2024_7972_MOESM6_ESM.xlsx-Extended_Data_Fig_4c-Unnamed_0; 41586_2024_7972_MOESM6_ESM.xlsx-Extended_Data_Fig_4c-WT_Top10_Sc1; 41586_2024_7972_MOESM6_ESM.xlsx-Extended_Data_Fig_4c-WT_Top10_Sc2
Genes (8): PXDC1, B3GALNT2, SPP1, LRMDA, NPB, FAM53C, RASSF8, CCDC15

Column: 41586_2024_7972_MOESM6_ESM.xlsx-In_vivo_screen_Figure_2-Glucose_HumanDisease_Sc1; 41586_2024_7972_MOESM6_ESM.xlsx-In_vivo_screen_Figure_2-Glucose_HumanDisease_Sc2; 41586_2024_7972_MOESM6_ESM.xlsx-In_vivo_screen_Figure_2-Glucose_HumanDisease_Sc3
Genes (10): IER2, ECSCR, C1QTNF5, SORL1, SLC2A12, SLIT2, SLC2A4, SNRPB2, CDKN1A, SLC45A4

Column: 41586_2024_7972_MOESM6_ESM.xlsx-In_vivo_screen_Figure_2-CytoplasmicRibonucleoproteinStructures_Sc1; 41586_2024_7972_MOESM6_ESM.xlsx-In_vivo_screen_Figure_2-CytoplasmicRibonucleoproteinStructures_Sc2; 41586_2024_7972_MOESM6_ESM.xlsx-In_vivo_screen_Figure_2-CytoplasmicRibonucleoproteinStructures_Sc3
Genes (10): PAPPA2, EIF4E, DIS3L2, SOCS1, MBNL1, RBPMS, GRB7, EDC3, CNOT3, RBM4

Column: 41586_2024_7972_MOESM6_ESM.xlsx-In_vivo_screen_Figure_2-PublishedRegulators_SC1; 41586_2024_7972_MOESM6_ESM.xlsx-In_vivo_screen_Figure_2-PublishedRegulators_Sc2; 41586_2024_7972_MOESM6_ESM.xlsx-In_vivo_screen_Figure_2-PublishedRegulators_Sc3
Genes (10): CDKN1A, IGF1R, GFAP, OLIG2, ASCL1, SOX2, BMPR1A, ID4, BMPR2, HES1
